Paper: PMC11213875 (part 2 of 2)
Gene lists read by software from the paper's tables and supplementary files (Rummagene). Names were converted to human gene symbols, whatever the organism studied; row order is not kept.

Column: 42003_2024_6478_MOESM3_ESM.xlsx-S2_DGE_FC_cluster_vs_rest-23
Genes (98): NDUFB3 MAL BEX3 WFDC2 PVALB IDH2 KNG1 DUSP9 NDUFA5 CKB ITGB1BP1 LDHB UMOD COX8A UQCRB ATP5F1D ATP5PO COMT NDUFB1 PEBP1 S100A6 FXYD2 HDDC2 COX7B HIGD1A CBR1 UCHL1 SMS PCP4 COX5B PPP1R1A ALDH1A1 ATP5F1C CLDN10 ATP1B1 MRPS6 MRPL33 NDUFB6 PRDX2 MTURN COX5A GSTP1 GSTM3 NDRG2 ATP5ME COXFA4 SNRPN NDUFB7 COX7C NDUFS6 SLC12A1 TSPAN8 PDE1A UQCRH ATP5F1B CSRP2 ATP5MC1 ATP1A1 COX6B1 ENO1 MPC2 SLC25A5 FOLR3 HSPA2 ATP5F1A FABP3 NDUFA1 BEX2 NDUFC1 CD24 CYSTM1 NUDT4 PRDX5 MOCS2 PRDX3 NDUFA8 HIBADH SDHD THAP4 S100A2 DSTN VDAC2 AIF1L ARHGAP24 COA3 ATP5PF ATP5MC3 ATP5MK DEFB1 PNKD MPC1 DNAJC19 UQCRFS1 CYC1 TCIM SLC25A4 TCEA3 ACAT1

Column: 42003_2024_6478_MOESM3_ESM.xlsx-S2_DGE_FC_cluster_vs_rest-16
Genes (99): CAVIN1 S1PR1 CRIP2 GJA4 MRPL33 PLPP1 EPAS1 BCAM FAM107A MT1M ANXA2 MGP S100A6 HYAL2 NHERF2 RAMP2 AQP1 SERPINE2 UACA NES TIMP3 TM4SF1 RDX CAV1 IFI27 SELENOM AIF1L RBP7 ADGRF5 AKR1B1 GSN IFI6 FN1 GNG11 CLEC14A SRP14 HSPB1 KLF4 CD9 CRHBP KCTD12 ICAM2 PLLP ADAMTS1 MT2A LIMS2 KLF2 ADGRL4 APOLD1 PI16 LTC4S SPTBN1 IFITM2 RHOB TSC22D1 CD59 SOX18 RNASE1 EMP1 EVI5L BST2 ESAM PECAM1 IFITM3 ANXA3 EMP2 JUN HEG1 CCL2 SOCS3 SLC14A1 A2M SSUH2 SEMA3G PTTG1IP CD34 RHOC ABI3BP STOM ADAMTS6 NTHL1 GLUL SOX17 MEIS2 SLC6A6 PALMD ADAM15 PPP1R14A PODXL CXCL12 NPDC1 CAVIN3 LMCD1 TAGLN2 ID1 UTRN DEPP1 CLDN5 EMP3

Column: 42003_2024_6478_MOESM3_ESM.xlsx-S2_DGE_FC_cluster_vs_rest-32
Genes (94): BSG ATP1B1 CYSTM1 RACGAP1 TMEM213 PPDPF MAL UQCRQ ISCU COX7A1 SPINK1 DEFB1 SMIM5 TMEM101 IL18 VDAC1 CA12 ATP5F1A LGALS3 PTGER3 ATP6V1D PRDX6 CKB MPC1 NUPR2 HSD11B2 SLC25A4 MOCS2 SPINT2 RCAN2 SLC25A6 ATP6V1B1 KRT8 SLC25A5 FAM229A SLC25A39 COA3 RPL3 RPL4 VDAC2 CDA COX5A RHCG ATP6V0B EIF4B FAM24B PRDX2 ATP6V0D2 C12orf75 ATP6V0A4 MT-ND1 COXFA4 NIPSNAP2 ERLN FXYD2 ATP5PO EIF3L EEF1A1 COX6C OGDHL ATP6AP2 ACAT1 DHRS7 DMKN CHCHD10 PFN2 UQCRB GRB14 RPL17 OXCT1 RPS17 EEF2 RTN4 EPCAM KRT18 BOLA3 PLCG2 NEDD4L HIGD1A PVALB ATP6V1G3 SLC4A1 HADHB WFDC2 ZBED11 TFCP2L1 CA2 ATP5MC1 SCIN COX7C ADGRF5 ERP27 CLCNKB ATP5F1B

Column: 42003_2024_6478_MOESM3_ESM.xlsx-S2_DGE_FC_cluster_vs_rest-20
Genes (94): SLC25A39 CA2 COX7A1 SLC43A2 SMIM24 DEFB1 GADD45G KRT8 RTN4 FGF9 COX7B DSG2 ATP6V1G3 NUPR2 PTGER3 CD9 ATP1B1 SCIN MT-ND2 RASD1 ADGRF5 ALDH1A1 COA3 ERP27 TMEM213 MT-CYB CA12 IDH2 FAM3B IL18 ATP5F1A SMIM5 SERINC2 NDUFC2 HSD11B2 CD24 CLNK MPC1 COX6A1 GRB14 ATP6V0A4 FXYD2 PFN2 PRDX6 EFHD1 ACAT1 CYSTM1 MT-CO3 TMEM101 CLDN4 SPINT2 RHCG COXFA4 NEDD4L SLC25A4 C12orf75 LIMA1 ATP6V1A ATP6V0D2 MAL BSG MT-ND3 OXCT1 RCAN2 CKB CAPS MT-ND1 ATP6V0B LGALS3 ERLN FAM24B CLCNKB TFCP2L1 ATP1A1 MRPS6 OGDHL ATP6V1B1 EPCAM MT-CO1 DMKN HADHB SPINK1 SLC4A1 ANXA4 DHRS7 GMPR UAP1 ARHGAP18 CHCHD10 ATP6AP2 CAMK2N1 COX5A ATP5F1B MT-CO2

Column: 42003_2024_6478_MOESM3_ESM.xlsx-S2_DGE_FC_cluster_vs_rest-36
Genes (91): ATP6V1G3 COMTD1 COXFA4 SLC25A6 CERS4 ERLN DHRS7 APOO CAMK2N1 GADD45B MICOS10 KRT7 S100A13 S100A2 MT-ND4 PCP4 MCRIP2 ATP6V1A MT-ND2 MT-CYB CD9 GDF15 MT-CO2 MT-CO3 PERP COX8A PFN2 ATP6AP2 MAL ACAT1 BSG SCNN1A NEDD4L HSD11B2 MRPS6 PLCG2 BEX5 ATP6V0B RCAN2 SLC25A5 IL18 COA3 ATP1B1 CA12 RARRES2 IGFBP5 ATP6V0A4 CYSTM1 ATP6V1B1 KRT18 CLDN4 AQP2 NUPR2 CHCHD10 SDC2 TMEM51 ATP6V1F FAM3B TSPAN8 MT-CO1 SMIM24 CLCNKB EPCAM COX5B COX5A ATP6V0D2 ATP6V0E1 LGALS3 ELF3 MT-ND3 OGDHL CDA RTN4 TACSTD2 SERINC2 SCIN ATP5F1B ATF3 WFDC2 TFCP2L1 DDT EFHD1 NDUFB9 BACE2 KRT8 COX6C TMEM213 JUN MT-ND1 CKB DEFB1

Column: 42003_2024_6478_MOESM3_ESM.xlsx-S2_DGE_FC_cluster_vs_rest-29
Genes (100): ID3 IGFBP5 IGFBP2 PLAT EMCN SPARC PDLIM2 GTF2A2 SYNPO TNFSF10 APP GNG11 SGK1 SELENOM APOD NPNT BEX3 MAGED2 RDX MGP PALS1 PALLD ICAM2 FCN3 SKP1 GMDS ZDHHC6 NHERF2 CRIP2 P3H2 BCAM CD81 TCF21 TGFBR2 CRHBP PCOLCE2 CLIC5 VAMP5 RARRES2 SOST IFI27 PRDX6 ANXA2 CLDN5 CMTM8 PTGDS GJA5 TMEM204 SLC14A1 S100A6 EVI5L TNNT2 MME EFNB1 SERINC1 SERPINB6 IFITM3 MYL9 RAMP1 NQO1 BST2 MAFB RAMP2 PLPP3 NUPR1 TCIM SPTBN1 PODXL ACTN4 DCN RETREG1 FXYD6 NPHS2 CSRP1 COPS8 TPPP3 B4GAT1 UACA CCN2 EPAS1 TPM2 SPINT2 TSC22D1 MT1M RAMP3 COX7A1 RNASE1 CDKN1C ID1 TGFBR3 EHD3 PLPP1 AIF1 ITM2B HPGD CAPN2 HTRA1 TMED9 CD151 RCN2

Column: 42003_2024_6478_MOESM3_ESM.xlsx-S2_DGE_FC_cluster_vs_rest-10
Genes (94): RHCG EMX2 MAL COX7B KCNJ1 ATP1A1 CALB1 POU3F3 PTGER3 MMP7 SCNN1A COA3 COXFA4 DSTN FXYD4 CD9 SLC8A1 S100A6 DMKN ARHGAP24 WFDC2 ADM MT-ND1 EFHD1 MT-CYB SMIM5 MIF WNK1 CA2 HMGCS2 TMEM52B COX5B RTN4 MRPL33 RASD1 TFCP2L1 GDF15 PTGR1 ATP6V1G3 SLC12A3 FXYD2 SPINT2 CAMK2N1 HOXD8 ITM2C KRT7 IGFBP7 KRT19 GSTM3 RHOBTB3 CLCNKB S100A14 MT-CO3 CLU ATP5MC1 KLK1 OGDHL SERPINA5 CLDN3 FAM3B CYSTM1 CLDN4 PVALB COBLL1 NFE2L2 NDUFB9 CHCHD10 ATP1B1 S100A2 ELF3 TACSTD2 CA12 CKB SCPEP1 LHX1 CDH16 MUC1 AQP2 FXYD3 DEFB1 KNG1 EPCAM HSD11B2 MPC1 RALBP1 AIF1L CD24 PCSK1N TMEM213 BEX2 AQP3 BEX3 EMX1 MT-CO1

Column: 42003_2024_6478_MOESM3_ESM.xlsx-S2_DGE_FC_cluster_vs_rest-26
Genes (94): CYSTM1 ARHGAP24 MTURN CLDN10 MT-ND3 BSG UMOD LDHB ATP1B1 S100A2 KRT7 ATP5PO MUC1 MT-ND4 GSTM3 NUPR2 COX5B CLCNKB HIBADH EFHD1 EGF COX6A1 CKB COX7B PEBP1 CA12 WFDC2 PAPPA2 MT-ND2 CYFIP2 COA3 PCSK1N DEFB1 CXCL14 CBR1 IDH2 CPVL EPCAM COX8A CA4 MPC1 TMEM213 KCNJ1 PTGER3 UCHL1 SERPINA5 BEX2 MT-ND1 MT-ND5 MT-ND6 C16orf89 TSPAN8 MRPS6 CGNL1 SPP1 KNG1 PRDX2 MT-CO2 CHCHD10 SPINT2 ATP1A1 NDRG2 TMEM52B PCP4 CD24 SLC60A1 HSPA2 DUSP9 ATP5MC3 MT-ND4L GSTP1 MT-CYB CYS1 SLC12A1 DNASE1 SFRP1 PLAU SLC25A4 PPP1R1A AIF1L MT-CO3 BEX3 COXFA4 CXCL12 FXYD2 NDUFB9 SLC5A3 GDF15 CDH16 PRDX3 ATP5F1A HSD11B2 MAL POU3F3

Column: 42003_2024_6478_MOESM3_ESM.xlsx-S3_refined_global_DGE-TAM_4
Genes (15): HMOX1 C1QC AIF1 C1QB MS4A7 RNASE1 SELENOP HLA-DRA C1QA CD14 FOLR2 HLA-DRB1 MS4A4A HLA-DPA1 MS4A6A

Column: 42003_2024_6478_MOESM3_ESM.xlsx-S3_refined_global_DGE-TAM_3
Genes (15): AIF1 HLA-DPA1 HLA-DPB1 C1QB CD74 HLA-DRA C1QA HLA-DQA1 MS4A6A C1orf162 HLA-DQB1 APOC1 CST3 FTL TYROBP

Column: 42003_2024_6478_MOESM3_ESM.xlsx-S3_refined_global_DGE-Tumor_cells_2
Genes (15): COXFA4L2 NDRG1 ANGPTL4 CD24 TMEM176A VEGFA TMEM176B HILPDA PLIN2 RARRES2 BNIP3 CLU NNMT PDK4 CRYAB

Column: 42003_2024_6478_MOESM3_ESM.xlsx-S3_refined_global_DGE-Tumor_cells_3
Genes (15): TPM1 CRYAB COXFA4L2 ANXA4 LDHA CD24 RARRES2 FABP7 BNIP3 NNMT HILPDA ENO1 ANGPTL4 PLIN2 GAPDH

Column: 42003_2024_6478_MOESM3_ESM.xlsx-S3_refined_global_DGE-Tumor_vasculature_4
Genes (14): SPARCL1 IFI27 SPRY1 SPARC COL4A1 PLPP1 VWF GNG11 HSPG2 IGFBP7 TIMP3 RBP7 PLVAP RAMP2

Column: 42003_2024_6478_MOESM3_ESM.xlsx-S3_refined_global_DGE-TAM_1
Genes (15): TNF C1QC CCL3 IER3 BCL2A1 C1QA CXCL8 HLA-DRA MS4A7 CCL3L1 IL1B CCL4L2 PLAUR CXCL3 CXCL2

Column: 42003_2024_6478_MOESM3_ESM.xlsx-S3_refined_global_DGE-CD8_T_cells
Genes (14): DUSP4 RGS2 NKG7 CD8B CD3D RGS1 CCL5 NCOR2 CST7 GZMK LYST TNFRSF9 CD27 CREM

Column: 42003_2024_6478_MOESM3_ESM.xlsx-S3_refined_global_DGE-TAM_2
Genes (15): APOE HLA-DPA1 HLA-DRA HLA-DPB1 TREM2 HLA-DRB1 C1QA C1QC HLA-DQA1 C1QB TYROBP APOC1 FCER1G PSAP CTSD

Column: 42003_2024_6478_MOESM3_ESM.xlsx-S3_refined_global_DGE-Resting_memory_T_cells
Genes (15): KLRB1 LTB EML4 BTG1 IL7R CD48 STK4 RPS27 CXCR4 PPP2R5C LYAR CD52 ANXA1 RPS29 ZFP36L2

Column: 42003_2024_6478_MOESM3_ESM.xlsx-S3_refined_global_DGE-Cytotoxic_T_cells
Genes (13): KLRC1 CCL5 XCL2 CD7 HOPX ZNF683 XCL1 CCL4 KRT86 KRT81 KLRB1 GNLY KLRD1

Column: 42003_2024_6478_MOESM3_ESM.xlsx-S3_refined_global_DGE-Tumor_vasculature_2
Genes (15): ANGPT2 IGFBP3 RBP7 ENPP2 ESM1 VWF A2M SPRY1 STC1 FLT1 INSR SPARCL1 PLVAP PRSS23 PLPP3

Column: 42003_2024_6478_MOESM3_ESM.xlsx-S3_refined_global_DGE-Tumor_vasculature_1
Genes (15): IGFBP7 VWA1 RBP7 COL4A1 COL4A2 PLPP1 SPRY1 HSPG2 SPARC PLVAP RGCC SPARCL1 GNG11 VWF PLPP3

Column: 42003_2024_6478_MOESM3_ESM.xlsx-S3_refined_global_DGE-Non-classical_monocytes
Genes (14): IL1B LYPD2 FCGR3A LST1 AIF1 PLAUR FCER1G COTL1 BCL2A1 G0S2 LILRB2 CTSS FCN1 SAT1

Column: 42003_2024_6478_MOESM3_ESM.xlsx-S3_refined_global_DGE-Mesangial_vSMCs
Genes (15): BGN REN FABP4 PLAC9 ID3 ADIRF COXFA4L2 TPM2 NOTCH3 RGS5 MGP IGFBP7 HIGD1B CALD1 MYL9

Column: 42003_2024_6478_MOESM3_ESM.xlsx-S3_refined_global_DGE-Mast_cells
Genes (15): LTC4S CPA3 LMNA HPGD CTSG RGS13 MS4A2 HPGDS TPSB2 CD69 VWA5A RHEX AREG RGS2 TPSAB1

Column: 42003_2024_6478_MOESM3_ESM.xlsx-S3_refined_global_DGE-Tumor_vasculature_3
Genes (15): APOD CHST1 SPARC VWF LAMA4 LY6H COL4A2 TNFRSF4 CCDC85B COL4A1 GNG11 PGF HSPG2 PXDN CLDN5

Column: 42003_2024_6478_MOESM3_ESM.xlsx-S3_refined_global_DGE-Plasma_cells
Genes (10): SSR4 DERL3 FKBP11 MZB1 JCHAIN CD79A SEC11C PRDX4 HSP90B1 HERPUD1

Column: 42003_2024_6478_MOESM3_ESM.xlsx-S3_refined_global_DGE-Tumor_AVR-like_vasculature
Genes (15): FKBP1A CD59 RAMP3 IFI27 HYAL2 PTGDS IFITM3 RNASE1 TM4SF1 VWF ACKR1 CLU FN1 TFF3 PECAM1

Column: 42003_2024_6478_MOESM3_ESM.xlsx-S3_refined_global_DGE-Cycling
Genes (15): H2AZ2 TYMS CENPF MKI67 UBE2C TUBA1B TUBB STMN1 CKS1B H2AZ1 PTTG1 HMGB2 HMGN2 H4C3 PCLAF

Column: 42003_2024_6478_MOESM3_ESM.xlsx-S3_refined_global_DGE-vSMCs
Genes (15): TAGLN TPM2 MYL9 REN RGS5 MYH11 BGN PPP1R14A MGP PLN CALD1 ADIRF RERGL ACTA2 C11orf96

Column: 42003_2024_6478_MOESM3_ESM.xlsx-S3_refined_global_DGE-NK_cells
Genes (15): CLIC3 KLRB1 KLRF1 KLRD1 GZMB PRF1 GNLY PLAC8 NKG7 AREG GZMH CD247 SPON2 GZMM FGFBP2

Column: 42003_2024_6478_MOESM3_ESM.xlsx-S3_refined_global_DGE-Classical_monocytes
Genes (15): G0S2 CXCL2 S100A8 EREG CXCL8 CTSS BCL2A1 IL1B LYZ PLAUR VCAN S100A9 THBS1 S100A12 FCN1

Column: 42003_2024_6478_MOESM3_ESM.xlsx-S3_refined_global_DGE-B_cells
Genes (9): MS4A1 CD79A LTB CD52 CD83 BANK1 BIRC3 CD37 RALGPS2

Column: 42003_2024_6478_MOESM3_ESM.xlsx-S3_refined_global_DGE-Myofibroblasts
Genes (15): POSTN TAGLN DCN COL1A2 COL1A1 TIMP1 TPM2 MGP FN1 ACTA2 COL3A1 MYL9 IGFBP7 BGN CALD1

Column: 42003_2024_6478_MOESM3_ESM.xlsx-S3_refined_global_DGE-Regulatory_T_cells
Genes (13): CD3D TIGIT NCOR2 LAIR2 CARD16 BATF LTB S100A4 IL32 CORO1B FOXP3 TNFRSF4 TNFRSF18

Column: 42003_2024_6478_MOESM3_ESM.xlsx-S3_refined_global_DGE-Tumor_cells_1
Genes (15): ANXA4 NDRG1 PLIN2 UBD GC MDK SPATS2L FHL1 FABP7 CLU SLC17A3 HLA-G MGST1 CRYAB CD24

Column: 42003_2024_6478_MOESM3_ESM.xlsx-S3_refined_global_DGE-Proximal_tubule
Genes (15): SUCLG1 MIOX NAT8 GSTA1 HPD MT1G ASS1 FABP1 CXCL14 MT1X MT1H GATM PDZK1IP1 GPX3 ALDOB

Column: 42003_2024_6478_MOESM3_ESM.xlsx-S3_refined_global_DGE-AVR
Genes (15): IGFBP5 RAMP3 NHERF2 EMCN IFITM3 RNASE1 ID1 DNASE1L3 IFI27 RAMP2 TMEM88 CA4 CAVIN2 FAM167B GNG11

Column: 42003_2024_6478_MOESM3_ESM.xlsx-S3_refined_global_DGE-Epithelial_progenitor-like_cells
Genes (14): MMP7 MT1E CD24 CRYAB NUPR1 CLU CLDN3 TPM1 TACSTD2 WFDC2 ELF3 CLDN4 SLPI CCN2

Column: 42003_2024_6478_MOESM3_ESM.xlsx-S3_refined_global_DGE-tAL_of_LOH
Genes (15): PAPPA2 SOD3 IGFBP6 MAL PCSK1N TACSTD2 WFDC2 DEFB1 SLPI S100A2 ITM2C S100A6 SLC12A1 MMP7 CLDN10

Column: 42003_2024_6478_MOESM3_ESM.xlsx-S3_refined_global_DGE-Glomerular_endothelium
Genes (15): IFI27 IGFBP5 CRHBP PLPP3 EHD3 MGP SOST FCN3 TGFBR2 RNASE1 PLPP1 PLAT ID1 EMCN NHERF2

Column: 42003_2024_6478_MOESM3_ESM.xlsx-S3_refined_global_DGE-Principal_cells
Genes (15): CLU GDF15 CDH16 FXYD4 AIF1L DEFB1 AQP3 HSD11B2 EPCAM WFDC2 ELF3 SLPI AQP2 KRT19 TACSTD2

Column: 42003_2024_6478_MOESM3_ESM.xlsx-S3_refined_global_DGE-TAL_of_LOH
Genes (15): LDHB CKB MPC1 MRPS6 GSTM3 PCP4 SLC12A1 DEFB1 PPP1R1A PEBP1 ATP1B1 KNG1 UMOD FXYD2 CYSTM1

Column: 42003_2024_6478_MOESM3_ESM.xlsx-S3_refined_global_DGE-DVR
Genes (15): SRP14 NHERF2 ID1 SLC14A1 IFI27 DEPP1 PPP1R14A RAMP2 TIMP3 RBP7 AQP1 CLDN5 TM4SF1 SERPINE2 CRIP2

Column: 42003_2024_6478_MOESM3_ESM.xlsx-S3_refined_global_DGE-Type_A-ICs
Genes (15): ERLN SPINK1 CYSTM1 FXYD2 C12orf75 TMEM213 CA12 LGALS3 ATP6V1G3 FAM24B CKB MAL DEFB1 NUPR2 ATP6V0D2

Column: 42003_2024_6478_MOESM3_ESM.xlsx-S3_refined_global_DGE-OM_Type_A-ICs
Genes (15): ATP6V1G3 ATP6AP2 SLC4A1 RHCG TMEM213 RTN4 ATP6V0D2 MAL SPINK1 FAM24B ERLN DEFB1 CA12 EPCAM CKB

Column: 42003_2024_6478_MOESM3_ESM.xlsx-S3_refined_global_DGE-Type_B-IC
Genes (14): MAL KRT7 TSPAN8 RARRES2 CDA ATP6V1G3 ATP6V0B CD9 S100A2 WFDC2 CA12 ATP6V0D2 TMEM213 DEFB1

Column: 42003_2024_6478_MOESM3_ESM.xlsx-S3_refined_global_DGE-Podocytes
Genes (15): TPPP3 NPHS2 PCOLCE2 HTRA1 EMCN PTGDS PLAT IGFBP2 IGFBP5 CCN2 CRHBP TNNT2 PODXL DCN MYL9

Column: 42003_2024_6478_MOESM3_ESM.xlsx-S3_refined_global_DGE-DCT_CNT
Genes (15): MAL CA12 ATP1B1 HSD11B2 CALB1 DEFB1 KLK1 KNG1 RHCG EPCAM GDF15 SLC12A3 WFDC2 NFE2L2 TMEM52B

Column: 42003_2024_6478_MOESM3_ESM.xlsx-S5_CellPhoneDB_means-gene_a; 42003_2024_6478_MOESM3_ESM.xlsx-S6_CellPhoneDB_p-values-gene_a
Genes (493): CCL3L1 IDE CCL4 GAST COL19A1 NPR1 EPHB1 GPR75 HGF GUCY2C CXCR3 IGFL2 ANXA1 SPN COL14A1 IGF1 GALR2 TNFRSF1A PGRMC2 EPHB3 TNFRSF10A DPP4 JAM3 EFNB2 VTN IFNA14 CALCB COL22A1 COL9A2 TNFSF4 IFNG RYK CD2 NRP1 NMU FCGR2A CSF2 CCL25 ICOSLG CXCL10 FZD6 IL16 THBS1 VWF FGF4 RLN3 PTGIR LTA AXL FGF7 TNFSF14 GDF9 IFNE WNT1 CXCL8 CCL1 PLA2G2A CLEC2B PTGER3 TYRO3 ICAM2 ACVR2A COL5A2 CD44 APP ADGRL1 CRLF2 PLG CADM1 FGF18 PLAUR CER1 FGFR3 EPHA2 PTN COL9A3 GRIN2A SELE CRTAM COL1A1 KLRG2 ESAM DSC1 PMCH CD40LG SIRPA WNT4 PSPN CX3CR1 CCR6 NPBWR1 CEACAM5 PTPRC BMP10 FGF10 TEK LRP1 PDGFA WNT3A MST1 CXCL5 FLT3 PLXNC1 CCL2 GAL COL12A1 NOTCH3 COL1A2 SEMA3E NPR3 APELA PDCD1 KISS1 GLP2R COL4A1 CD48 MMP2 TNFRSF10C MET MLNR TNFRSF1B CD99 EREG FBN1 RXFP4 GPR19 BMP2 GH1 IAPP CCR4 CEACAM8 NPPA TSLP EPHB2 ALOX5 TIMP1 WNT2B DSG2 KIT CCL4L2 MDK ADCYAP1 NTRK1 TTR CXCL1 PDGFB COL4A6 TNFSF9 HCRT CD226 SSTR1 CALCA CCR2 NGFR FSHB FGFR2 BTC EPHB6 EFNA1 EPHA8 HLA-A COL7A1 COL24A1 RSPO2 LGALS9 CD28 CORT FLT1 NRP2 CD80 CXCR6 PODXL VCAM1 LGR4 TGFB3 GLRA2 DLL4 PF4 CXCL2 NRTN TNFSF10 ADIPOQ AVP AGRP CCL22 KIR2DL3 TIGIT NOTCH2 TNFRSF13B CCL21 SEMA5A CCR1 IL4 COL6A3 LEFTY1 TNF CD72 CD70 CEACAM1 COL27A1 COL11A1 ADORA1 ROS1 COL16A1 GRIN2B TNFSF18 UCN ADGRG5 FGF2 COL26A1 FCER2 COL9A1 CCL16 IL1B CEACAM6 CD52 HLA-DRB1 LTBR CCL11 MSTN CCRL2 IFNA8 COL6A1 TFRC GDF11 ACE2 EFNA2 NPBWR2 IFNL1 COL21A1 ERBB3 FPR3 CD8A NRG1 WNT5A EPHB4 HLA-E CD96 EPHA3 FZD9 PLXNB1 XCL1 CD6 FGF17 EGFR COL28A1 TNFSF12 GPR37 COL5A3 CALCR PROS1 C5 SEMA4A BMP7 RSPO4 RLN2 COL15A1 CCN6 NOTCH1 TG CCK MERTK GRIN2D GHSR FPR2 RLN1 EFNA3 COL11A2 CCR7 FGF5 PVR ARTN CADM3 ACKR1 PLXNB2 EFNA5 IL6 IFNB1 GPR37L1 HLA-F MADCAM1 FN1 SELL CMKLR1 APLNR WNT3 CXADR CXCL12 IGFL1 COL6A6 GNRH1 CD160 F2 CXCL3 ADORA2A ADORA3 SCT COL6A2 CCL5 PTHLH PDGFRB C5AR1 NRG2 COL18A1 GDNF KNG1 NTF3 HLA-B INHA COL4A4 CXCL11 CMKLR2 BMP8B LRP5 BDNF HLA-G DSG1 ACKR3 OMD LAMC1 LRP6 COPA PDGFRA TNFRSF8 CD1D CXCL13 PRL ADRB2 TNFSF15 KLRB1 CD200 WNT7A JAM2 L1CAM COL4A3 IFNL2 TNFSF11 CXCR1 CSF1R EPHA4 F10 LILRA4 THY1 SPP1 CSF3 TNC COL20A1 DLL1 CXCR2 CSPG4 TGFB2 CSF1 EPOR GNRH2 DLK1 CD55 CGA JAG1 FGF3 TBXA2R IFNW1 INHBE TNFRSF10B CRH MTNR1B ADM NCAM1 CD74 EFNA4 GCG PRLR IFNA21 COL8A2 CHRNA7 TNFSF13 IL37 POMC LAMA3 GPR25 COL2A1 WNT7B DSC2 CDH1 SSTR4 DLL3 CNR2 IL13 LAIR1 CD47 BTLA NECTIN1 HLA-C CCL19 CCR3 HLA-DPB1 RSPO3 CD46 FGFR4 TNFRSF13C TNFRSF17 NCR3 CCL3 VGF PROK1 EDA WNT2 PYY NAMPT EGF OXT CXCL17 TGFB1 COL8A1 HLA-DQB2 GALR3 NPR2 FAS TNFRSF11B IFNA13 CTLA4 LEFTY2 INSL3 ACKR2 EDN2 MIF PECAM1 FZD7 THPO FGF19 TRH COL5A1 NGF ASGR2 NRG3 LGR5 GPR42 SAA1 ANGPT2 SELP LAMP1 ICAM1 ERBB4 COL17A1 COL10A1 COL13A1 C3 NPPB NECTIN2 CCR5 EPHA1 ICAM4 PROKR1 FGFR1 COL4A2 PLD2 VEGFD GRP IFNA1 GP1BA XCR1 LEP CCL8 COL3A1 SEMA7A PPBP CD27 F11R CRHR2 NOTCH4 FLT4 FAM3C CCL7 AGT ICAM3 VEGFA IL15 CCR10 VSTM1 ADORA2B HLA-DPA1 COL4A5 CCR8 VIP PPY KDR SCGB3A1 CD40 COL6A5 FGF1 GRN FFAR2 NTSR1 QRFP

Column: 42003_2024_6478_MOESM3_ESM.xlsx-S5_CellPhoneDB_means-gene_b; 42003_2024_6478_MOESM3_ESM.xlsx-S6_CellPhoneDB_p-values-gene_b
Genes (497): SEMA7A ALB MPL CEACAM1 APLN FSHR CD24 CD70 ACVR2B PLAUR FZD3 MCHR2 FPR1 CCR3 NTRK2 IL6 APP CADM1 RARRES2 CCL26 BMP5 CCL28 CCL3L1 MST1R ADGRV1 EGF FLT1 PTN GDF6 FGFR4 OGN GDF11 RETN IL1B CCR9 ERBB3 CXCR5 GHSR ANGPT1 ADGRG3 ALOX5AP XPR1 RSPO4 CD86 OXTR BST2 WNT1 PILRA PTH2R NECTIN4 ALCAM FZD2 ADRB2 TNFRSF14 CKLF EFNB1 P2RY6 MICB TNFSF13 NOTCH2 GUCA2B KDR PDCD1LG2 CD58 GDF7 CR2 PROK2 FAS MC1R DSC3 CELSR2 NAMPT CSHL1 VEGFB GPR152 MCHR1 CSF3R CEACAM8 EPGN CELSR3 CCL23 FZD8 C5AR1 EPHB1 TNFRSF10D IL17C JAM3 TNFSF9 NMUR2 PLXND1 CCL14 BMP10 SSTR1 TRHR PTH1R NOTCH1 IL11 RAET1E RXFP1 GRN HEBP1 SLC7A1 TNFRSF1B PTPRS NPR1 MRC2 XCL1 VSTM1 NODAL BMP15 CD244 CCL3 CLCF1 CCR4 FGFRL1 GHR ANGPT4 CRHR2 CD83 GNRHR FGF3 CSF1R CCL20 NTRK1 CXCL9 KLRG1 CCL18 AREG ROR1 NOTCH3 HBEGF INHBE TNFRSF4 BAG6 CCL19 ASGR1 TNFSF10 F11R ADM2 RAET1L BMP7 FGF9 SCGB3A1 FZD10 CEACAM6 KLRF1 CEACAM5 CCL8 RSPO2 HAVCR2 EPHA2 GRIN2B NGFR CALCR CD274 IL15RA LGR6 HCRTR2 VIPR2 WNT11 BMP6 ALK SEMA4D GAS6 BMP2 APLNR CCL4L2 ULBP2 IL36G TNFRSF25 JAG2 TNFSF11 LCK BDKRB1 EPHB4 EPHA3 GLG1 KLRC1 ACKR1 WNT7A IL16 CXCR4 EPHA1 PRLR OSM LHCGR VSIR IL15 MIF SMO LGR4 MET IL37 FPR3 SPN CLEC4M EFNA5 AGER PLXNB3 PGF SEMA3F KIR2DL3 EDAR VEGFA CD34 PDGFRB LILRB2 GPR151 NPY1R KIR3DL1 ERBB4 EGFR DSC2 GDF3 CD209 MS4A4A CCL13 LILRB4 TEK CD40LG TNFSF8 CADM3 GRPR CXCL12 ENTPD1 NECTIN2 EFNA4 NPB KIR3DL2 KL AIMP1 SEMA4G ESAM DLK1 DSG2 UCN3 PDGFD SIGLEC10 TNFRSF17 NPR3 YARS1 PTPRK DDR1 AVPR2 IL7 GAL EFNA3 FGF5 GRIN2C LRP1 HRH1 SIRPA PSAP IL5 SIGLEC1 NCR3LG1 FZD4 L1CAM CCL11 TMEM219 CADM4 LSR GCGR CD44 GPRC5B EPHB3 GHRL NTS CD200R1 FAM3B CCL15 SORL1 IL2 IL17A PRLHR NRG4 IL10 LIF IL19 TNF ADGRG5 KISS1R SLAMF1 IGF1R SORT1 WNT4 MRC1 IL36RN GUCA2A AXL TNFSF13B NETO2 CD96 MARCO CXCL16 GDF5 EPHA8 CCR7 RIPK1 CSF3 PDGFC CCL5 EPHA7 FGF23 GPR35 ADM EFNB2 NCAM1 WNT2 CSF2 CCL27 SELPLG INHBB FASLG LEPR FZD1 DSC1 IL36A MC2R ACKR4 CNR2 NPPC CCR1 BMP3 CD47 KLRK1 PTGER4 IL1RN PRL IL24 EPHA5 SEMA3A EDA2R CXCR1 AGTR2 IL22 KLRC2 ENHO CAMP CD38 ICOS DAG1 CCL2 RPS19 NPR2 BMP8A ADGRE5 IL26 JAG1 ADCYAP1R1 TIGIT XCL2 EDNRA IL13 TGFBR3 BMP4 IL18 NMUR1 RLN3 FZD5 CXCL5 FAM3C INSL3 IL1A WNT3 TNFRSF1A SEMA6D SELL CD36 RYK LTB FGFR3 TNFRSF11A EPHB2 GDF10 IL20 AMH FGFR1 COPA NTF3 INSL5 CXCL6 MRGPRX2 NPY2R FGF8 CX3CL1 TGFA NECTIN1 GCG SLC1A5 SIRPG CXCR2 GDF2 CCL7 SEMA3C CCL4 NECTIN3 NPPB CSF1 CD80 PTPRZ1 CLEC2D CCKAR CD22 CCR10 MSTN IL3 IDE LILRB1 IL4 ROR2 SLURP1 BTC AGTR1 KITLG IL34 C5AR2 LTBR CD177 GPI NTRK3 NOTCH4 VEGFC DLL3 GALR1 FGFR2 EPHA4 RAET1G IL1RAPL1 GPRC5D ULBP1 SCTR MC4R CCL17 ADIPOQ COLEC12 SELE SST OSTN IL13RA2 PTPRR TYRO3 TNFRSF12A LEAP2 ANTXR1 EPB41L1 GDNF RSPO3 TNFRSF18 ARF1 KIR2DL1 VIPR1 WNT5B FGF7 DPP4 WNT3A UCN2 MICA ULBP3 CD1D IGFLR1 BMPR1A LDLR FLT4 CXCR3 NPW AVPR1A ITGAL ACKR3 INHBA NRG1 HRH4 ERFE TNFRSF9 NPY5R QRFPR CCR8 HLA-E DLL4 EFNB3 WNT5A CCR5 C3AR1 TGFB1 CD226 BDNF SSTR4 IL33 IL21 PDGFRA FPR2 SEMA4C FLT3LG PROKR1 CCR2 CRIPTO HGF

Column: 42003_2024_6478_MOESM3_ESM.xlsx-S7_Communication_signatures-Stromal_-_immune
Genes (28): FN1 VEGFA TNC PDGFB PILRA CD99 ITGAX PGF ITGB2 THY1 FPR3 PDGFRB HLA-E CXCL12 VEGFB JAG1 CXCR4 ITGB1 ITGA4 NRP2 LRP1 SORL1 FPR1 ANXA1 KLRC1 MDK NRP1 NOTCH2

Column: 42003_2024_6478_MOESM3_ESM.xlsx-S7_Communication_signatures-Endothelial_-_immune
Genes (51): VEGFB ITGB2 ITGAX GAS6 ITGAL NECTIN2 KDR THY1 NOTCH2 GRN MERTK CD40 CXCL8 DLL4 CD99 NOTCH1 CCL5 ICAM2 ANXA1 LILRB1 CD74 OSM FPR3 TIGIT AXL TNF FLT4 TNFSF13B TNFRSF1A PDGFB CCL4L2 APP MARCO JAG2 ACKR1 LILRB2 PILRA NRP2 SCGB3A1 LIFR HLA-F TNFRSF1B CXCL12 CCL2 LRP1 VEGFA FLT1 PGF ACKR3 NRP1 VSIR

Column: 42003_2024_6478_MOESM3_ESM.xlsx-S7_Communication_signatures-Endothelial_-_stromal
Genes (38): COL4A1 ACKR1 PDGFD COL4A2 COL5A1 NOTCH3 COL5A3 COL5A2 CCL2 FN1 PGF PDGFB COL1A2 NOTCH4 COL1A1 COL8A1 TNC FLT1 NRP2 PDGFRB COL14A1 ITGA5 JAG1 JAG2 COL3A1 ITGA1 NOTCH1 COL6A1 COL6A2 SCGB3A1 RARRES2 ITGB1 CMKLR1 DLL4 ITGA8 NRP1 COL6A3 ESAM

Column: 42003_2024_6478_MOESM3_ESM.xlsx-S7_Communication_signatures-Tumor_-_stromal
Genes (14): SPP1 CD44 CXCL12 NRP1 COL27A1 ITGB1 LRP1 ITGA1 MDK VEGFB PTN VEGFA DPP4 PLXNB2

Column: 42003_2024_6478_MOESM3_ESM.xlsx-S7_Communication_signatures-Tumor_-_immune
Genes (41): CD70 FPR3 MIF NECTIN2 DPP4 ANXA1 THBS1 TNFRSF1B CXCL2 ITGB1 LRP1 NRP2 TGFB1 SORL1 HLA-G EGFR LILRB2 CXCL12 LTB VCAM1 LILRB1 CD44 LGALS9 ITGA4 TIGIT TNFRSF1A MET CD27 LTBR HBEGF PTGER4 SPP1 CD74 MDK FPR1 CXCL10 VEGFA AREG ITGA3 GRN CCL3L1

Column: 42003_2024_6478_MOESM3_ESM.xlsx-S7_Communication_signatures-Tumor_-_endothelial
Genes (20): CMKLR1 FLT1 EGFR ACKR1 CD74 GRN NRP2 VEGFA HBEGF NRP1 CD70 CCL2 ITGB1 MIF VEGFB KDR GPRC5B COL27A1 ITGA1 RARRES2

Column: 42003_2024_6478_MOESM3_ESM.xlsx-S9_tumor_vs_healthy_vasculature-Unnamed_0
Genes (97): CXCL14 MT1A UNC5B MT1E HLA-DRB1 GPX3 EDNRB EHD3 COL15A1 GATM SOST HSPA1A UMOD ALDOB CRHBP SYNE2 TCIM TXNIP ESM1 INSR MT2A SPARC CD74 FXYD2 IVNS1ABP IGFBP3 HTRA1 DIPK2B RGS5 GLUL VIM PLVAP S100A4 SGK1 HLA-DPA1 HLA-DQA1 SPARCL1 MT1M ID1 VWA1 ASS1 FABP1 COL4A2 THY1 PRSS23 COL8A1 DNASE1L3 CCL2 EMP3 CCL3 ACKR1 MLEC HSPA1B MCAM SPRY1 NHERF2 ENPP2 HPD COXFA4L2 EVI5L HLA-DRB5 GADD45B INHBB IGFBP5 HSPG2 EMCN MT1G ANGPT2 CEBPD IGFBP7 MIOX GRB10 MEIS2 HLA-DPB1 STC1 SYNE1 JUN SLC14A1 LAMA4 COL4A1 RGCC SERPING1 TP53I11 TNFRSF4 HLA-DRA PDZK1IP1 GJA1 CXCR4 KCNE3 PPP1R14A MGLL VWF CA2 PLAT MT1H MT1X S100A6

Column: 42003_2024_6478_MOESM3_ESM.xlsx-S10_DGE_vasculature-Tumor_vasculature_4
Genes (13): EEF1A1 APOC1 RPL7A ACTB RPS3 HNRNPA1 RPL17 REN VIM RPL12 C1QA NPM1 RPLP0

Column: 42003_2024_6478_MOESM3_ESM.xlsx-S10_DGE_vasculature-Tumor_vasculature_2
Genes (15): STC1 INHBB F8 RBP7 KCNE3 IGFBP3 FLT1 ESM1 ANGPT2 SPARCL1 A2M PRSS23 GJA1 EFNB2 ENPP2

Column: 42003_2024_6478_MOESM3_ESM.xlsx-S10_DGE_vasculature-Tumor_vasculature_1
Genes (15): COL4A2 TP53I11 TMEM233 RGCC COL4A1 COL15A1 CA2 VWA1 THY1 HSPG2 EDNRB HTRA1 PLVAP SPRY1 SPARC

Column: 42003_2024_6478_MOESM3_ESM.xlsx-S10_DGE_vasculature-Tumor_vasculature_3
Genes (15): LGALS1 CTHRC1 LOX PGF HOMER3 LY6H CHST1 MMP2 EFCAB14 PXDN NID2 APOD IL32 PRSS2 CLDN5

Column: 42003_2024_6478_MOESM3_ESM.xlsx-S10_DGE_vasculature-Tumor_AVR-like_vasculature
Genes (15): FBLN2 S100A6 FN1 PTGDS CCL21 NNMT DUSP23 ACKR1 CPE ADIRF COL3A1 COL8A1 TFF3 CLU IL33

Column: 42003_2024_6478_MOESM3_ESM.xlsx-S10_DGE_vasculature-AVR
Genes (15): MT1M MT1E GPX3 MT1X CEACAM1 IGFBP5 MT1G ALDOB HLA-DRB5 MT2A CA4 DNASE1L3 PDZK1IP1 CCL2 HLA-DQA1

Column: 42003_2024_6478_MOESM3_ESM.xlsx-S10_DGE_vasculature-Glomerular_endothelium
Genes (13): EHD3 SGK1 IGFBP5 SOST SYNE1 EMCN MT1E CRHBP PLAT IL13RA2 SLC14A1 ALDOB IL33R

Column: 42003_2024_6478_MOESM3_ESM.xlsx-S10_DGE_vasculature-DVR
Genes (15): SLC14A1 CLDN5 GLUL ADAMTS6 ABI3BP CXCL2 SERPINE2 PPP1R14A S100A4 PI16 AQP1 SSUH2 KCTD12 DEPP1 EMP3

Column: 42003_2024_6478_MOESM3_ESM.xlsx-S12_EMT_overlap-gene_symbol
Genes (29): COL4A1 ITGB1 LOX SERPINH1 MMP2 MGP SPARC PMP22 GJA1 TGM2 VIM NNMT COL4A2 IGFBP3 NID2 CTHRC1 CCN2 FBLN2 SERPINE1 PRSS2 TIMP1 FN1 LGALS1 THY1 HTRA1 IGFBP4 TIMP3 CD59 COL3A1

Column: 42003_2024_6478_MOESM3_ESM.xlsx-S13_DGE_stromal_cells-Mesangial_vSMCs
Genes (20): LPL HIGD1B ITM2C STEAP4 FABP4 RGS5 COXFA4L2 HLA-DPA1 CYBA HLA-A ARHGDIB MARCKSL1 CD36 SUCNR1 THY1 CYGB EMCN FABP5 TMSB4X TSHZ2

Column: 42003_2024_6478_MOESM3_ESM.xlsx-S13_DGE_stromal_cells-vSMCs
Genes (20): IGFBP5 ACTA2 COXFA4 SOD3 S100A6 MT1M S100A4 CAV1 SPARCL1 COL14A1 PPP1R14A MT1E MT1X MT1A MYH11 RERGL TAGLN SNCG PLN DSTN

Column: 42003_2024_6478_MOESM3_ESM.xlsx-S13_DGE_stromal_cells-Myofibroblasts
Genes (20): LUM COL1A1 VCAN POSTN COL1A2 ANXA2 FN1 TNC COL4A1 C7 AEBP1 CFD DCN ADH1B ACTG2 TIMP1 COL3A1 INHBA COL5A1 EFEMP1

Column: 42003_2024_6478_MOESM3_ESM.xlsx-S14_mesangial_vSMCs_tumor_vs_h-Unnamed_0
Genes (34): TSC22D1 COL18A1 TIMP3 THY1 CD36 FXYD6 REN S100A4 MT-ND4L HOPX COXFA4L2 TIMP1 FABP5 RGS5 S100A6 CRYAB TM4SF1 COL4A1 MT-CYB CST3 COXFA4 OLFML2A MT-ND5 APOE MT-ATP6 GPX3 TXNIP MT-ND1 COL4A2 ISG15 MT-ND4 CYGB MT-ND2 TPPP3
